Paper: PMC10811491
Gene lists read by software from the paper's tables and supplementary files (Rummagene). Names were converted to human gene symbols, whatever the organism studied; row order is not kept.

Column: ADVS-11-2305371-s004.pdf-5-Gene
Genes (8): GAPDH, LMX1A, NR4A2, PAX6, POU5F1, SLC6A3, SNCA, TH
